Paper: PMC11793774 (part 14 of 25)
Gene lists read by software from the paper's tables and supplementary files (Rummagene). Names were converted to human gene symbols, whatever the organism studied; row order is not kept.

Column: ppat.1012456.s012.xlsx-Activated_DC-Unnamed_0
Genes (2472): SERPINA1, SPRED1, FAM107B, MT-CO2, PSMD3, CAPG, TRAFD1, MTO1, RELB, ZFPL1, TAF1, CSDE1, CCNG2, LRBA, PPFIBP1, GTF2F1, NUB1, AK4, SEMA7A, HNRNPD, TTC13, NXT1, PRR13, TBC1D9B, PLEKHM2, ADD3, PIN4, SOCS3, DPYD, TFPI, SRP9, PSMA6, DENND4A, POLD4, PTBP3, PTK2B, MRPS21, SH3GLB1, UBD, EP400, PKIG, RHBDF2, DNAJC2, NANS, PHF20, GTF2E2, TEDC1, ACAD10, FIBP, TUBA1C, ARL2, SKAP2, CD14, PAPSS1, TMEM167A, MARCHF6, RARRES1, C1QB, H2AZ2, MRPL9, TINF2, VMO1, GSTZ1, AHCYL1, NUAK2, LAMP3, ILRUN, SRSF6, PSMB1, MRPL23, TPPP, EPSTI1, RPL22, PPM1J, RPL27A, NUDT3, MAT2A, H6PD, SPOP, TTC7B, SERPINF1, SSR2, FNBP4, ATP6V0E1, SCML4, CSTB, BOD1L1, SIN3A, PER1, PRKRA, DYNLRB2, KAT2B, DAP3, RFC1, H2BC18, EID1, CD84, CLDND1, RBM33, IRF3, ZMYM4, RPS4X, IL15RA, PSD3, SRSF7, CCDC80, JUNB, TSPAN31, TDP2, NSD3, PEA15, MARCHF8, HP1BP3, SDHAF4, DDHD1, DAPK1, PLIN2, STMN1, POFUT1, LAMP1, TRIR, ERGIC1, EIF4H, ZFAND6, GPS2, RSL24D1, PIK3R5, GNPNAT1, S100A6, MT-ND6, TECR, SCNM1, PHKG2, SLC44A1, MAF1, SEC14L1, BORCS8, MXD1, BORCS6, LRRFIP1, AGTPBP1, IFI16, PTPN18, IL1R1, BASP1, CIAO2B, FRMD4A, COX4I1, ZCCHC7, VRK2, ARHGAP10, RBBP4, BAP1, RPS6KA3, NFKBIE, IER3, CLTC, EXOC5, DLGAP4, TWF1, MAP2K2, ISCA1, TREML1, APIP, PIBF1, RUNX1, LCP1, CCR7, FAM168A, AKAP13, STAT4, GPX1, NR4A3, RRAGA, SLC25A39, UCP2, MT-ND2, NAMPT, CSF2RB, TFEC, UBA3, KIF13B, B3GNT2, DHX29, YKT6, SMDT1, ITGB1, RUSC1, CCT5, MTPN, PLA2G4C, ATF4, TBC1D5, KCTD12, AKIRIN1, TXNDC17, ISCU, EEF2, APH1A, MYD88, LCP2, GBA1, NUBP2, CASP3, IRF1, CD207, ELF1, DECR1, SGK1, MTMR4, BCL3, CD1C, USP34, PSMA4, MT-CO1, KLHL23, EIF2A, SSR3, KCTD20, CPVL, CSRP1, DUSP4, ERCC3, SQSTM1, ACOT8, MMP19, HNRNPAB, BBLN, FOS, PSMA5, USP12, STX4, TBX2, TP53INP2, TNFSF9, TADA3, ALAS1, GSK3A, IREB2, NUDT21, SAFB2, SAMHD1, ETS2, ZNF800, SMARCD1, USP10, MYO19, PPP1R12A, LETMD1, SON, SS18, TAOK3, GORASP1, KLHDC2, SNRNP200, INPP5F, PRKCSH, SNRPG, TNIP2, CD320, NCOA3, SUMO1, GDI1, SEPTIN2, LSR, BAZ1A, KGD4, GLMP, WFS1, SPMIP1, GOLM2, PLIN3, SPART, LBR, EAF2, SOD2, SLC16A6, ACLY, CDC42SE2, RAB1B, CPPED1, EXOC6, ZNF217, NCF1, COPS8, HERPUD1, KXD1, PVRIG, EIF2S2, LAMTOR4, H2AJ, CHPF2, NDEL1, PLAAT4, CCL17, TIMCC, KRAS, EIF4E, COPS2, BCL2L2-PABPN1, MAN2A1, EIF2AK3, PARM1, GBE1, SYN2, CLPTM1, CCL3, HES4, PLGRKT, SMARCB1, ERI3, CCT6A, CSE1L, IGBP1, ZFP36L1, LSM4, SLAMF7, FKBP8, PPM1D, ATXN10, ZNG1A, SOCS1, TM9SF1, ATG101, FBXW5, SOCS2, ZC3H10, FADS2, SPSB1, PSMD2, SEC61G, ARHGEF7, RNASEH1, RBM14, TNFAIP3, PGAP1, PPP2R5E, MT-ND3, TOMM22, PPP1R18, PRMT2, CORO1B, H2BC5, TRPV2, EVA1B, ADD1, SNU13, GSN, VPS45, CLK2, ARHGEF2, CERS2, NCALD, RPIA, SNX11, CHFR, RNF114, MED28, NXT2, APP, LTV1, UBE2N, CETN2, MRPL11, CD74, TMC8, TUT7, SCAND1, PMS1, UBE2J2, SLC25A25, TRIM44, GPR137B, RASSF4, DEK, KLHL6, DDX47, CD44, MED29, TMEM50A, ERH, SDHAF2, RSRP1, GUCA1B, COPG1, OXNAD1, RASSF3, SNRNP27, NATD1, NOP10, FAR1, SMG6, IQSEC2, DHX58, ELOVL5, ANXA11, TCEA1, RDH5, COPE, RAB21, VAMP3, FUBP1, GPATCH2L, NMRK1, SGPP1, SNRPD1, ABCG1, RABGAP1L, CORO1C, APLP2, PARP1, PGAM1, REPS2, AIF1, CEP41, PLEKHO1, DCK, INTS3, SIL1, PPP2R2D, PYGB, PTPN9, FEZ2, SCAF11, APOL2, HSD17B11, N4BP2L2, UTRN, RPL4, BTBD7, NDRG1, PSMB5, PSMB4, CD4, PAOX, SAV1, SKIC8, NIBAN1, TIFA, MVD, NDUFS2, TOMM70, ASPSCR1, SUZ12, BNIP3L, CCDC28B, SEMA4A, THOP1, HMG20B, GRINA, PPP1R11, CENPV, GSKIP, TBC1D20, TLE2, POLB, FBXO42, TNNI2, RRP36, SLCO5A1, SAMD8, ANO10, TES, SLC61A1, PSMD9, STAT5B, MVP, PSME1, ZFAND5, CLTA, ANKRD33B, RAB12, LONP2, TBC1D9, MAOA, INPP5D, ZEB1, PXDC1, FLOT1, STARD8, XPO6, ATXN7L3B, ECPAS, PNN, MAT2B, SKP1, MGAT1, TRAF3, ERN1, EHD4, SMNDC1, YWHAH, TIGIT, RGS10, PGM2, GBF1, FBXO6, DDIT3, LSM14B, RAMAC, PHB2, ARID4A, BLTP3A, GPC5, RRAD, TNFRSF11A, YIPF3, EIF3F, MOB3A, BATF, WIPF1, MTDH, PCGF5, ATG2A, IRAK3, MS4A7, OCIAD1, PLAU, TPM1, NEK9, ZFPM1, SBDS, VPS26A, FAM89B, AGFG1, RAB7B, PPP4C, CST3, IGSF8, BTG2, FMNL1, NUP50, GFUS, SPAG9, CYRIA, ANKLE2, DENND5A, LYN, CEP170, CTSC, SIPA1, PRDM1, NDUFS1, P4HA1, OLR1, MTRF1L, LFNG, NEMP1, IQCB1, RPS6, TOB1, PCF11, RPL10, TOR3A, ZBTB33, MIER2, EMC7, FTSJ1, CFL1, ATP5F1C, WASHC5, IRF2, HOMER2, RHOF, VPS35, ARHGAP22, CD1A, CCDC82, SRRM1, UBTF, BHLHE40, MAP3K1, TGOLN2, SRPK2, RBM18, STMP1, TNFSF12, PDCD6IP, FUCA2, CTBP2, PTP4A2, MXD4, TRABD, BRAF, RBM17, ATG2B, DUS1L, LYST, TRAF6, IMPDH2, GLA, RABEP1, GAB1, FBXW7, EFTUD2, BCL2L14, CNIH1, CAPN2, ZMIZ2, MGLL, PARK7, MYL6, DDX52, HPS3, SHTN1, NCOA2, PPFIBP2, MTCH2, CX3CL1, BCLAF1, TBC1D22A, SIGLEC1, CCNI, USP48, CD40, CTDSP2, BTBD10, CHP1, RPN1, IKBKG, MECP2, RNF126, COG6, MT-ND5, ELOF1, RTRAF, SFTPC, CD63, PML, ATP11B, EGLN3, MRPL32, CDC42EP2, SAP30, SDC4, RAB5B, UBE2Z, AP1S2, CAPZA1, CIITA, HIVEP2, BBS7, JAML, STX11, SEC63, JMJD6, TRMT112, SYNJ2BP, ID2, MALT1, C1QC, ELK3, C10orf143, KLHDC10, GAPDH, NOM1, ATP6V0A1, HIRIP3, GAS6, MFNG, GRSF1, ZC3H7A, GALNT7, PSMB7, SRSF5, SUB1, RTF1, HDGF, RNF167, WTAP, SART1, MAP1LC3B, CASP7, KIAA0586, PTPRJ, EMC6, NUDT16, MAP1S, ZC3H7B, TRAPPC8, NADSYN1, COQ10B, DNAI3, HNRNPC, UBE2Q1, CD164, MICU1, PRPF6, CREBBP, RHOA, NR4A2, DUSP2, MAPK8, PYCR2, ARMCX1, RNF138, MED25, HBP1, RAB9A, EIF2S1, COG2, NXPE3, ADK, NF1, PTGES3, KLF3, ARL8B, CHST11, CPNE1, SCMH1, DDX3Y, HIF1A, ANKRD24, BARD1, UBE2E1, AEBP2, ATP6V0D1, ZNF322, GLUL, COX6C, TMED5, PNPLA8, TRAF1, VPS53, GALNT3, MRPS33, PAK2, KLF12, PRPF38B, DYNC1I1, PPIL4, IFI35, GTF3C2, SLC6A6, CLASRP, PRPF31, DNAJC7, MOB2, MGAT4B, STRN4, GNPDA1, MRPL57, MTHFD2, OSBPL11, TNIP1, PHC2, SELENOK, URGCP, TMLHE, BTF3, SLC15A3, RAB8B, CLEC11A, ATF7, LSM2, FKBP1A, EIF4EBP3, UBXN1, CHMP5, PDE4A, KCNH7, MED10, RAMP3, COMMD8, JUND, PSAP, H1-3, YARS1, MTA2, LAMTOR5, RAN, TRIP4, SLC9D1, PRDX1, PCBP1, DHX15, RNF44, SH3BP1, GPATCH3, CDYL, AFF3, MTHFS, UBE2L6, TRAF2, PRKCD, GK5, IFI27, MRPL34, PCMT1, PAN3, PLK3, COMMD3, AARS2, MBD2, KIFBP, HYCC1, TRADD, GPR183, AGPS, REEP5, GLB1, TFRC, ZC3H15, AAR2, COG5, LAMTOR1, PILRA, REPS1, VPS72, GPATCH11, TM2D2, TWF2, RPAP2, PSMD12, SF3B2, CUL1, PDZD2, SF1, FAM168B, KPNA2, ADGRE2, NOA1, RELA, CCT2, ACTB, FOSB, CYBA, MPG, TAX1BP3, ZNF277, LXN, NT5DC1, VCF1, CDK14, RARA, EIF4E2, DIP2A, VCP, MYLIP, NBR1, ATP5MC2, ADAM17, RPS20, AIRE, IL1RN, HPS5, WDR13, NFE2L1, ABTB2, AP3B1, MRPS18B, WDR41, XYLT1, SHOC2, SPN, APOBEC3H, ZNRF1, SARAF, TRNAU1AP, MYO1G, NTAN1, SERPINB1, FBXO11, TRPM7, TMEM59, RPS6KA1, PPP3CA, SEC61A1, ATOX1, FNDC3B, LYPLA2, GRIPAP1, PLEC, CLK3, TUBA1A, PDHA1, ABCA1, ARRB2, CBX3, MYADM, PSMA3, PIM3, ISG15, HMGB2, MSN, LMAN2, RPL24, NUDC, SPG21, TOR1AIP1, RELL1, NDE1, SMAD2, TGFBR1, EIF4ENIF1, CCL19, RPRD2, GABARAPL1, IL1R2, GPNMB, MT-CYB, PSMB6, MRPS27, ZBTB46, DHPS, SUCO, GYG1, ARID5B, SPTSSA, GTPBP4, LY86, NUP98, SLC39A9, SLC35D2, SRI, YWHAB, PDRG1, EIF5, WBP1, SESN3, MGME1, RGS1, DERA, ITM2B, TUBB, AKR7A2, RTN4IP1, METTL16, ZNF749, EIF2B3, MATR3, SCLT1, ANXA5, ESYT1, ATPSCKMT, RNF34, SNAPC5, ARL14EP, KDELR1, ATP5PF, USP14, NOLC1, ERCC8, HERPUD2, ZNF593, ATP11A, ARL5B, ELAVL1, VHL, FAM133B, LPIN2, TCF25, EHD1, SYNGR2, TIA1, NAA10, PRAF2, PLAAT3, PSMG2, NKPD1, EAPP, AP1B1, AFF1, CDC42SE1, ATRN, MAP3K14, ADAM15, FBXO21, PM20D2, SLC30A7, ATL3, TBC1D13, SUCLG2, UBA1, FAM193A, NIPSNAP2, HUWE1, BRI3, TPI1, ENO1, BRD7, EPB41, CEP135, LRCH4, SRP54, DDA1, BRD2, MEMO1, MVB12B, BTN2A2, KRCC1, HSPB1, SMCHD1, SDCBP, SMAP2, TRA2B, PLEKHJ1, ETF1, NR4A1, MKRN1, EEF1G, ANKRD12, LAMTOR2, C5orf15, SFT2D1, RPS26, NCOA7, CYSTM1, TMEM258, ZNF493, H1-2, NDFIP1, APOC4, ARRDC2, FUNDC2, RHEB, PLEK2, ADAM9, TBC1D10A, NADK, CCND1, RASL11A, INSIG1, TSPAN4, USP4, TLK2, WASF2, MESD, TMED10, HDAC3, CD59, NSA2, BTBD6, SP100, SIRT2, STAC3, GLCCI1, RBX1, PRDX6, CSF1R, FHIP2A, COA1, OGFRL1, PSMB9, TGM2, DDX46, CPT1A, MAP2K3, NDUFB4, ARRDC4, ETV3, PHF23, CWC22, CGGBP1, WBP2, LGMN, RPL23, EIF4A3, CNDP1, MT-ND4L, ZNF622, DNAJB14, RBFA, PCK2, RAB1A, RPL39, CD2BP2, DUSP1, SFMBT2, CEBPZOS, TRMT10B, YBX1, HSBP1, TVP23A, CAMP, TBCB, FABP5, SNX6, PIP5K1A, CLEC2D, SMARCD2, IL2RG, DNASE1L3, BCL7B, ZNF250, SLC39A3, ERO1A, CHD1, RPL10A, H2BC12, HCST, GAPVD1, AP2A2, TAPBPL, PGD, RPS16, PTPMT1, RUNX3, SLC67A1, TBL3, ARHGAP18, GAS7, H1-4, TXNRD1, YTHDC2, CLSTN1, H4C8, ATP5PB, ICAM3, SOAT1, ZFYVE26, LRPPRC, MAMLD1, GTF2A2, OTUD1, PANK2, TIMP1, MRPL14, TBC1D8, KTN1, EGR1, ITGAX, ESD, CMC1, DNAJC8, TMEM131, ZNF43, TMEM87A, E2F4, STUB1, PSMD4, MED4, ARPC3, MPEG1, SEPTIN8, PDCD2, THG1L, GPCPD1, CELF2, ZC3H13, COXFA4L3, MRC1, MTCH1, LAT2, MFN1, HIGD2A, EHMT1, ANXA4, CMTM3, ATP2A3, RPS3A, FADS1, RILPL2, MED13L, MDM2, THADA, C2CD4B, CXCL9, UBXN7, PLSCR1, SNAI1, SNRPB2, BATF3, SHKBP1, COX19, RNF115, ARF4, NOP2, FCGR1A, CHN2, CD1B, COX5B, CARMIL1, AATF, PLPP1, EPAS1, BIN1, LAD1, YBX3, RPLP2, WDR59, ZBED1, ALDH16A1, SLC25A43, SPI1, ATP1B1, ZFYVE16, DYNLL1, DCTN2, ZDHHC24, TMUB1, PIKFYVE, STX8, NFATC1, CLIC4, SFTPB, CD86, DCTPP1, RPS7, RTL8B, OLFM1, LYSMD3, ELL2, BLOC1S4, MT-CO3, PSMD6, GRHPR, IRF8, AP2S1, OGFR, HHIPL1, TMEM38B, RPA2, FBRSL1, PSIP1, ILK, ARF1, NABP1, GPSM3, RASAL1, METRNL, HINT2, PHF11, B4GALT5, RHBDD2, THRAP3, TBCE, GPBAR1, WNK1, GTPBP1, TAF4B, PSMB3, DNTTIP1, SAYSD1, JAK2, UBAC1, ALG2, NDUFAF3, NDUFA6, C3AR1, INPP5K, PARVG, CCAR2, OTULIN, PRPF18, BRAP, MYO9B, PTPN1, LENG8, CASP12, CAST, CDC123, APPBP2, SCAF1, MYL11, PYURF, TMEM256, ST8SIA4, UBAP2L, LRRFIP2, VAC14, RPL35, MANF, ADA2, HMGA1, STAMBPL1, CSRNP1, RER1, GPHN, MRPL47, RFX5, ARHGAP5, EXOC2, RAB11A, ORMDL1, COMTD1, ARAP2, AFTPH, MLLT10, ITGAE, THOC5, IQGAP1, DYNLRB1, ERMARD, KMT2E, DPH6, RPS3, INPP5B, SRSF4, WAS, TLNRD1, DOCK10, ABHD17A, NAA25, CALR, VMA12, CXCL8, NDUFV2, HYI, ALDH4A1, TPST1, RNF216, UQCRH, ZBTB7A, NDC1, ATP6AP1, NFKBIA, PLAC8, MFF, XRCC1, TPP1, DEGS1, TBC1D2B, TNFRSF10A, MCL1, STAT1, GLIPR1L2, CHD4, ANAPC13, MAD2L2, PHIP, ARHGEF11, NDUFV1, KDM1A, PRCP, FTL, PSMC1, GADD45B, NDUFS4, NIT1, EXOC3, EEF1B2, FOSL2, PWP1, REL, ADAM19, ERP44, MTMR3, ADAMTSL4, MILR1, MED17, PIK3CB, CCM2, SLC3A2, POLR2D, ZNF524, DNAJC1, VPS29, AK3, GNB2, UBE2J1, MAP4, KHDC4, PNKD, PDIA6, MT-ND4, WWP1, CCL22, BCL2A1, PBX2, RASA2, FCGR2B, SNX22, NFIL3, ZNRD2, SREBF2, RBM42, COMMD4, RGCC, SNRPC, LILRA3, BLVRB, SLC43A3, TAF7, SLC25A6, KDM6B, PGAP6, EPHA7, LAPTM5, RFTN1, SNAP23, RCC1L, SDF4, PPME1, GPR157, SPR, MYO1F, ITM2C, IL2RA, CHKB, EGR2, CHIC2, UBLCP1, CD68, MAPK14, IAH1, PRKAB1, SIAH1, PUM3, RIPK2, BOP1, ABHD16A, TRIM22, CREM, CCT4, GNA15, RNF2, IRF4, IFI6, TBL1X, ECHS1, MS4A6A, PPM1K, DYNLL2, SCN2A, YTHDF1, B4GALNT1, ZNF426, ARB2A, CDK2AP1, OSTM1, XPC, RASSF2, KHDRBS3, DNAJC15, MT-ATP6, ADAMDEC1, LPGAT1, SAMSN1, CD53, SLC16A3, TGS1, CERKL, SF3A3, TSLIG1, SNF8, LMBRD1, ATP2B4, CAMLG, ARHGDIA, FHOD1, RTN4, PRDX3, TMEM35B, ATG13, PARP6, YWHAG, DCP2, N4BP2L1, AP1S1, POLR3GL, EIF6, PIGX, CHMP2A, DUSP5, RAB31, WIPI2, ANXA6, AHI1, IFNAR1, UHMK1, NOCT, CACYBP, CARHSP1, TLR2, TAF15, ADIPOR1, MPZL1, GON7, TRAF7, RGS2, HADHA, TMEM243, TRAPPC3, CAND1, PPP6R3, PRMT3, NDUFB3, COX5A, RELT, DNM1L, ZFP90, TSPO, CD80, NCOR2, MAPRE2, YPEL3, HARS2, TBPL1, ERAP2, TNFSF13B, CHMP2B, TRAM1, CITED1, ZNF93, GNAI3, CFP, DNAJA2, MZT1, CEBPG, CD83, SIRT6, UBE2F, MAX, SVBP, AAMP, BCL2, PTPN12, GNA13, H2AZ1, CNP, HGSNAT, IL10RA, SP140, RAPGEF1, IGSF6, MARCKSL1, SYK, IFT88, LY6D, DRC9, LAMTOR3, BRMS1, NUCB2, ARHGAP26, HNRNPF, PPM1B, RPL22L1, ZNF207, RIPOR1, NOL7, RAB2A, GABARAPL2, UBE2L3, SPCS1, MITF, ATP1B3, KDM4B, IQGAP2, STK11, NDUFC2, BCL11A, CCNL1, SYTL3, TRAPPC5, CTSB, PFKFB3, ISG20, HEXA, NR1D2, FBXO7, MPC2, METTL21A, PSMB10, APOOL, DDX24, BTAF1, CSNK1D, PLXDC2, SLC38A1, PSMD14, PPP2R1A, POLE4, TMBIM6, RPS24, PTPRK, FTH1, VMP1, CLDN1, ATP6V1C1, CTTNBP2NL, STYXL1, RBM39, RBM7, MITD1, TMEM126A, GSDMD, DAXX, MED14, ERLEC1, CEP78, PEBP1, COX8A, ALOX5, NLRP1, PLCD4, RALA, FLVCR2, EPX, KCMF1, NCKAP1L, ATP5F1D, IL7R, LSP1, NOL12, TRIM24, NOP53, USP20, MANBA, PHACTR1, HNRNPA2B1, PCNA, NFAT5, AHNAK, SLC41A1, SNX29, PPP1R21, NXF1, TERF2, DPYSL2, FYTTD1, AKIP1, IP6K1, CHMP4B, UBB, CPSF6, NPM1, RNF10, BAIAP2, SRP14, ANXA7, UQCRC1, ARHGEF10L, EPB41L3, SAMD9L, TENT5C, GNB1, UCHL3, TSC22D2, ZC3HAV1, SATB1, RETREG2, CCDC47, RNPEPL1, DCTN3, RO60, APOBEC3A, MRPS18A, DISP1, HK1, CD1E, SNRPB, FAM120C, BMP2K, KLF6, SLMAP, TBC1D10B, RNASEH2C, SIRPG, DTX2, HPCAL1, JARID2, EIF3G, ANP32B, RNF5, RGS19, SMARCE1, ARHGAP24, TIMM23, CCDC50, SLC11A2, EHBP1L1, OST4, P2RX4, CHCHD1, ORC3, PTP4A1, VIRMA, IL1RAP, RLIM, NHP2, TEC, XRCC6, KDM2B, NUCLEOLIN, UFM1, FBXO27, ILKAP, SERP1, RASSF5, ZMYM2, PRKAR2B, ATF3, CYRIB, METTL9, OXSR1, UBTD1, HIPK3, HSPD1, PUM1, XRCC5, MAGT1, DIDO1, SYNCRIP, TOLLIP, CD200, GLRX2, NDUFV3, TMEM176B, MAZ, METAP2, ZEB2, UQCRC2, PLRG1, NEDD9, TIPARP, TRAPPC2L, RPS13, PMPCB, GMFG, RANGAP1, PLCB2, LRRC59, CAVIN1, STAT3, HSPH1, FLNA, ENTPD1, GBP7, ZHX2, QSOX1, PLXNC1, KLF4, OSER1, MRPL41, ZNF331, MYH11, ACTR1A, MAP3K8, LIMK1, DTX3L, ANTXR2, S100A4, ABI1, HIP1, RALGAPA2, TSC22D3, ESCO1, TRAPPC10, RAP1B, ATXN2L, NAAA, CEP85, DVL3, MBD3, EHF, NINJ1, RNF181, HSPA4, SIK3, ARHGAP1, TZMP1, CCDC106, ESR1, PDCD4, SELENOT, PHLDA1, CCDC12, COX20, ARFGEF1, RASL10A, CUL5, CLNS1A, CDK13, NRROS, UTP14A, RAB24, SEPTIN7, ATRX, STRN3, POLR2F, AQP3, IL1B, CASD1, ZMYM5, PHF6, SRSF10, MAN1A2, RAB18, FCER1G, AREG, COXFA4, PTRHD1, HSP90B1, TSG101, TMOD3, TMEM140, STX7, STX5, CIAO2A, SSU72, ATF5, TGFBR2, ARHGAP25, SYAP1, SMOC1, CUX1, USP15, MRPL21, ZMAT2, CNPY3, STRAP, SNX2, SMARCC1, UBE2V2, GPR141, COPB2, RAMP1, DHX40, CLEC2B, NRM, CPSF7, XBP1, RUFY1, TRPS1, TM9SF2, CTR9, SF3A1, IL21R, ZNF134, PLD3, TSPYL1, MDH1, RPSA, KLF2, FOXK2, ZGPAT, MFSD12, DDX3X, TPT1, FBXW2, UBE2D1, RALB, GALNS, FSCN1, HAT1, BAG3, BCL6, KIF2A, ABTB1, AHCTF1, BRK1, TAPBP, YARS2, APOC1, FKBP4, OSTF1, NUBP1, LYPLA1, MLST8, SRP72, DNAJB1, PPP4R3B, ATP1A1, SASH3, PELI1, MON1B, RNF149, CEP295, HSPA5, BLOC1S5, CTCF, DNM2, HADHB, CEP120, TNFRSF18, NUP62, KYNU, IKZF1, FCER1A, DPH3, PCNP, HEXIM1, SUPT4H1, CHD2, DDIT4, PDE4B, PRKAA1, LACRT, JAK1, ACTN1, PSMC2, TBL1XR1, EIF3A, RBL2, AP3M1, FARP2, ZNF346, BCKDK, MORF4L2, SEC14L2, CSK, CLPP, MCOLN2, MYL12B, MGST3, MGMT, DAZAP2, UGP2, LRCH3, GRN, ALCAM, TAMALIN, PTGR3, FBL, PZP, PHF21A, KDM2A, DOCK9, RPS18, PCNX1, BST2, TMEM107, ASAH1, SYF2, CALCRL, RNASET2, GADD45GIP1, PLEKHG1, TTC5, ABHD12, SERTAD2, LRRK1, CLEC5A, FAM120B, CMTM6, ZNF296, PRRC2C, ILF3, SPRYD3, SRRT, ARHGAP12, PSMD13, AXL, GBP3, MIX23, CNN2, TYK2, MBD5, CLIC2, MOSPD2, PKN2, RPLP1, PFDN2, NLRP3, PDZD11, CSGALNACT2, PFDN4, EDNRB, ANAPC4, SULF2, ZNF581, MTOR, TKT, PTPN6, SERBP1, CPNE3, MSI2, FMNL3, DDX5, NDUFS6, NCK1, SMIM15, RPL18, TMEM14A, VAMP8, HNRNPR, EMP3, MFSD2A, MAP4K2, RC3H2, ABRACL, PUF60, DEPP1, RRP7A, RAMP2, RPL36AL, CUL3, STARD3NL, HNRNPUL1, SEPTIN6, RNF7, RFXANK, SUCLG1, CSNK1G3, SRRM2, XRCC4, LAIR1, YTHDF3, CBX1, PPT1, NCAM1, GLRX, FAF1, RPL37A, APEH, CGAS, IFT25, PICALM, CD81, EXOC1, NDUFA1, DEXI, TPGS1, MTSS1, RSF1, PAXX, LAP3, ERP29, PDCD1LG2, RAE1, BIRC3, ENTPD4, EXOG, ESYT2, SSR4, KPNB1, MIER1, DOK1, SIAH2, CYTH1, MICU2, DCUN1D4, PSMD8, GLO1, CTSA, FNDC3A, GABPB1, FAM120AOS, TP53BP2, SMAD3, APEX1, MT1E, UBL5, MGST2, DRAP1, NGLY1, TOMM20, TMEM150C, EPS8, NEURL3, SLC2A6, PRELID3B, PMAIP1, SMARCA5, TMSB10, SMIM14, IK, CMSS1, TBC1D14, HARS1, MYO1E, DTD1, ANXA2, JTB, HSD17B12, HYOU1, TRAF5, MFSD1, CTSS, ARHGDIB, DNAJC9, FRS2, LSM5, LYPD1, IDH1, PHPT1, CANX, HIF1AN, NEMF, ITGB2, APPL1, DOCK8, ABHD2, COMMD6, NAP1L4, CWC15, MAPKAPK3, USP36, BEND5, SNAPIN, SRSF12, PTPA, SLC29A1, ZNF787, NARS1, HNRNPL, MRPL39, SDCCAG8, PKN1, GCNT2, G3BP1, HBS1L, COG3, CSRP2, FCHSD2, PALM, ARHGAP30, HEXB, ACAP2, YPEL5, CD70, RABL3, GTF3C6, WARS1, ADPRH, FUOM, NIN, MRPS17, RPS6KC1, CLEC4A, ATG12, HMOX2, NET1, SH3BGRL, EXOC6B, NBN, TASOR, SCIMP, RPL32, CEP192, OXER1, RAP2B, CCDC28A, DSE, RCSD1, ATP2B1, LIX1L, MAP4K4, COX7C, MACF1, GGNBP2, GADD45A, NFKBID, GPR65, ATP9B, ZFP36, WBP11, COPS7B, RHOQ, IPO9, PTGER4, GHITM, CXCL3, CCNT1, SLC35B3, UBE2K, GLOD4, PHC3, PLBD1, F11R, CTH, HTRA2, UROD, TSNAX, BRD4, LIMS1, CD38, RNGTT, KHDRBS1, PTMS, LGALS3, ARHGAP32, CCSER2, HSDL2, SNX3, TAGLN2, WIPF2, WDR74, SARS1, PIP4K2C, TXNIP, EIF1B, UBA6, SLU7, MKLN1, CAMK1, ANAPC11, VAT1, PREX1, ACOT13, S1PR1, ROBO2, CXCR4, NSMF, IST1, QARS1, HSP90AA1, TPGS2, SETD7, LSM12, ARFGAP3, RHOB, NEK7, OSBPL9, PRELID2, GTF2B, NOD2, FDFT1, APOBEC3D, NDUFB10, PSMG1, NDUFA5, SRRD, NDUFB5, RNF130, CORO1A, STIP1, CAP1, PARP8, CD69, TBC1D1, TOPORS, MT-ATP8, NFKB1, ZNF706, AMZ2, TACC1, PPIH, DCAF11, STK38L, NFE2L2, COMMD7, LMNB2, ATXN1, COPS6, TBCD, SRSF9, UBE2B, PABPC4, AARS1, PRELID1, SCD5, NUMA1, PDCD10, COPRS, GNG5, NMI, TGFB1, FAM53B, IL13RA1, ZFR, FLT3, MTMR14, ZNF614, MRI1, PAQR7, PPIE, MED13, RPS27L, UBE2E3, VPS37A, HAX1, PRKX, RPS15, STX6, POMP, VOPP1, WDR82, MMD, NDUFB2, TUBB2B, EIF4A2, NDUFS3, CREG1, FGFR1, SAT1, G0S2, AIFM3, ARHGAP17, ADAM10, DERL1, VPS13C, STK24, VDAC1, BPTF, PSME3, ACO2, EBPL, CTBP1, EIF4A1, RPA3, BBX, ODR4, CREB1, ZNF273, GSK3B, SMS, RPS4Y2, VASP, PYM1, CNPPD1, DERPC, KPNA4, PSMB2, RPS6KA4, LDHA, DNAJB6, YTHDC1, WDFY4, ZBTB1, UBE2A, SSNA1, SLC15A4, CST7, CHCHD2, DHRS7B, GZF1, HSF1, ANXA3, MAP3K13, HAVCR2, HSD17B4, TMA7, ZCRB1, SFPQ, SURF4, SLC2A3, PDSS1, NDUFB9, NAPA, SKIL, ST8SIA1, MRFAP1, INTS11, TMC6, GPS1, ARL6IP4, CRYBG1, NTN1, TCP1, RNF123, SINHCAF, NRP2, NEU1, GALK1, PPP1R15A, PRPF8, NFYC, SNX9, MRFAP1L1, GLRX3, COPG2, ATF6, GNG2, LIPA, PHF20L1, GATD3, LTB, NGRN, SELENOH, ALOX5AP, PPP1R15B, GPR35, VTA1, JDP2, ILF2, SEC11A, PPP1R16B, CD33, PKIB, SYCE1L, BLVRA, RAD51B, GLYR1, RALY, RIN3, SLAMF1, GDI2, SMPD1, MRPL13, PTPRC, CHD3, ATP5MG, ARF5, VPS28, TVP23B, NOL4L, GINM1, CIRSR, IDO2, THAP4, PFKL, CREB5, NUDT8, SNW1, TANK, SEC23IP, MDK, ATP5F1E, BRD9, ANKRD17, RNF145, TYROBP, PARP12, CCNH, MTREX, CDC42, QTMAN, CCT8, NPL, YME1L1, MRPL44, SNX18, SMARCC2, IFRD2, CASC3, IRAK2, PECR, JOSD2, ZMIZ1, CHCHD10, LRIF1, FGL2, NPC2, CYLD, BCAT1, KAT14, RNLS, SZRD1, WDR48, FDX1, AUP1, CSNK2B, TFG, ZNF528, TFAM, IL6R, CTSZ, PSMC3, MIEN1, COMT, ALYREF, TNNT2, GNL3, NDUFAB1, HNRNPU, RPL8, RBKS, HM13, GAB2, CFLAR, RBIS, BTG3, EFHD2, RAP1A, YWHAZ, EIF3J, ANP32E, ZDHHC12, EMILIN2, GABPA, MT2A, ACTN4, VEGFA, CLTB, PLXND1, RNF11, IPO7, CD58, CD274, DYNC1LI1, BACH1, CD46, BIRC2, SLC25A3, LENG1, SLC31A2, PGRMC1, PSMA1, VPS4B, UBL7

Column: ppat.1012456.s012.xlsx-Adventitial_Fibroblast-Unnamed_0
Genes (710): ISG15, SERPINH1, PDLIM3, REEP5, COX6B1, AKT3, FAM13A, TFDP1, NARS1, SERPINE1, NR4A1, CALM3, FTH1, SRM, LOX, RAB11A, G0S2, PZP, COPS3, CCT5, CAVIN3, CITED2, SELENOM, HSPA5, ADAMTSL4, DAD1, IFIT2, PTGES2, RPL28, ETV6, NXPE3, GLUL, MRPS21, VCAM1, RSL1D1, IGFBP7, ASIP, GPR162, TIMP1, DHX58, TIMP3, LAMA2, H4C8, HMCN1, ID1, PSMC2, TUBA1A, BRD4, ELN, POLR2F, TMEM14A, CEBPD, SLIRP, NFIL3, JUNB, TNFAIP2, GTF2I, MIF, IER3, HNRNPR, COXFA4L2, RPS2, INTS6, GAPDH, TUBB, PEA15, TECR, BCL3, LRPAP1, RAN, KHDRBS1, DEPTOR, PKIG, GPX1, MPG, PSMA3, MRPL28, CDKN1A, GINM1, YBX3, AKR1C1, GADD45A, EIF3G, BTF3, APOC1, EIF3L, CLK1, SIVA1, PLTP, ABCA8, MT-ND4L, MCTP2, DPT, NDUFB3, CFAP58, ODC1, SAMTOR, HMGB1, SNRPE, EIF5, PGK1, TSLIG3A, RPS4Y2, SFTPB, TIPRL, PGLS, WDR13, ECRG4, MT-ND4, SELENOT, PBX1, CALR, HMOX1, MVP, AGA, PDIA6, PRRC2C, ZNHIT1, KDM6B, IFI27, PRDX6, PRAF2, TNRC6B, UTP11, STAT3, CAST, GSTP1, SAR1A, MYC, ARHGAP21, ZBTB20, EFEMP2, LSAMP, DHX9, THBD, DPH3, ANKRD44, COXFA4, ALDH1A2, SFRP1, ALDH3A1, MIB2, CCN1, PSMA6, PSMB6, LGALS3BP, BTN2A2, APLP2, HSP90B1, PSME2, UBAC1, TCF21, SOCS3, KLF15, ERI3, PDZD11, CYBRD1, ATP5F1A, SNRPD3, DSTN, OS9, SNRPG, CCN5, CLU, BNIP3, SDHD, PSAP, A4GALT, MOXD1, TSPAN5, MX1, ABCA6, LEPR, CHI3L1, ECM1, PSMB8, MT-CO3, SCN4B, CFL1, GSTM4, VGLL3, PPIB, RBPMS, ARHGAP28, TMED2, TRIB1, PSMB9, FRZB, TSKU, IFIT3, ZBTB16, IFI30, GUCY1B1, AKAP13, AMOTL2, GANAB, APOL6, SETD3, IFRD1, PGAM4, CCDC80, VDAC1, SERPING1, MEGF6, F11R, EPSTI1, THBS1, IFI6, RAB13, IFT74, SAMD4A, LPL, FOSB, ERH, RPS18, POP7, NDUFB7, SKIL, EBPL, CLEC11A, GEM, SEPTIN7, SEC61B, COX4I2, CCL11, SERTAD1, SNRPB2, CENPC, WDR46, LAMTOR5, MBD2, CDA, MX2, CHI3L2, TAGLN2, CD14, CASP1, CTSD, ADH1B, PSMB10, PDK4, KIAA1191, NDUFC2, MCL1, H2AZ2, WIPF1, PSMB2, ARHGEF26, C1QBP, NME2, MGST1, ETFA, COL1A2, CTBP2, RNF126, ABCA1, SLC1A5, ACTA2, FEZ1, PPIA, GPX3, HSBP1, PTGS2, CXCL10, KLF9, LAP3, B2M, TMOD3, ARL2, UBE4A, PER1, TMED10, IRF1, ANXA1, COX7B, DEK, COX5B, IL33, NENF, BST2, SPSB1, MICB, SMARCE1, OAT, SNAI2, PTPN12, EEF1B2, GSN, CD151, SSR4, SIKE1, NOTCH2, RPS4X, DDX3X, COL4A1, SLC2A3, PCOLCE, ATP5F1B, TNFRSF10A, KCNS3, S100A13, MT-ATP6, BAG3, TBC1D2B, DIXDC1, ITPKC, DYNLL1, SPCS3, IGF1, GTF2H5, ARSI, ATP5MC1, TPI1, CTSL, KMT2E, TAOK3, MYOC, KANK3, HEXA, RPS6, TMSB10, ERRFI1, WSB1, EZR, FAM171A1, TM9SF1, UQCC2, OSTC, THAP5, MKNK2, RNASE4, UBL5, MDK, CCNL1, SRP14, ANKRD12, MYL9, CP, WNT2, MAN1A1, REL, MT-CO2, PRR13, PTGER4, THRB, BRD2, RPL22L1, TGM2, FAM13C, PLEKHG2, PROCR, ATP5IF1, LHFPL6, CCL2, TLN1, DHRS4, CALU, ATP5MJ, TPM2, ATP5PO, ACKR3, C1R, RHOA, PM20D2, GOLM1, PYURF, DNAJC25, PPP1R15A, BIRC2, FKBP7, NOX4, IMPA2, ZFP36L2, MTURN, P4HB, SESN3, NFIX, MIA3, NEK7, NEDD9, MOCS2, NDUFAB1, LRRN4CL, PCMT1, LONRF3, PSMD2, FOSL2, RRAD, IFIT1, EXT2, COPE, ZBTB7A, L3HYPDH, FBLN5, USE1, NDUFB10, EIF4G2, P4HA2, OAS1, AOPEP, CREBL2, SLFN13, VSIR, SQSTM1, TACC1, TOP1, PIK3R1, SNU13, RTL8C, DTX3L, ANGPTL4, PHB2, PLD3, C1S, ABCC9, NR4A2, RPN2, SRSF5, TPD52L1, TNFSF13B, RGS16, PRDX2, SKAP2, ZC3H12A, KCNH7, PLA2G4C, NAGA, MAP3K8, TMEM98, CFD, PSMD4, BIRC3, COX8A, EIF1AY, BACH2, NHP2, SELENOK, NDUFB4, PPIC, PSMA2, MAP3K5, CNN3, NFKB1, TRIM47, PRELP, PINK1, ACTB, RIC1, SKIC8, DNAJB1, MDH2, ENO1, APOL4, REXO2, CSDE1, CEBPB, ALYREF, SOX4, POLR1B, SMARCA5, MT-ND6, TMEM70, H2AX, MAT2A, DDX1, C11orf96, ARL1, SRRM2, PPP1R10, GAS1, SFTPA1, RPS4Y1, PCDH7, PID1, BGN, ENTPD1, ARHGDIB, HTATSF1, MRPL42, RSL24D1, GFPT2, GAR1, CAV1, SLPI, SPARCL1, MT1X, NPAS3, ANKRD11, RARRES1, FOXO3, CCDC9, STAT1, TMEM258, ID4, CHCHD2, ENPP2, CFH, OSMR, TMEM205, IGSF10, RPL6, ROMO1, TXNIP, CFDP1, OAS3, PARP6, SELENOF, DOCK5, RHOG, CSRP1, PDIA4, NDUFA12, GDF10, PIGP, TGFBI, MT-ATP8, ELAVL1, RPS24, TNFAIP3, PHEX, MT2A, MYL6, TMEM106B, PSMA4, FKBP5, MT-CO1, SPCS2, ARPC3, AHNAK2, VSTM4, TMEM176B, SOD3, MXRA8, SFRP4, PLAAT4, TNNC1, LAMB1, WDR1, PDGFRA, APOL2, H1-4, ICAM1, COL6A6, KLF6, MAFF, TSC22D3, ASXL1, DENND10, IL6, PDIA3, TNC, COL6A2, GFPT1, FBN1, TOPORS, BHLHE40, MRPS25, KRTCAP2, THY1, AKAP12, IGFBP6, CACNA1C, ADORA2B, TGFBR3, CXCL3, OMD, MT-ND3, ISLR, RYBP, TNFRSF12A, GBP3, CELF2, PCDH15, CDO1, MT-ND2, LMAN2, NRP1, RHOB, GBP7, IFI16, DOCK4, XG, ABCA9, HNRNPA1, IGF2, GLIPR2, KLHL23, SFTPC, BPTF, COL3A1, NDRG1, IL16, GTF3C6, NR4A3, DRG1, SH3BGRL, IRF9, FOXF2, ZC3H10, SREBF2, RPL35, AKAP11, IRS2, ACTN1, EDF1, MT-ND5, COL6A1, NUB1, COX6C, MYO1D, U2SURP, CLIC4, CDK16, HSPB1, GADD45B, SOD2, PIM3, PARK7, TAGLN, KLF10, CHD1, RPL15, PHF1, PFDN1, HEXIM1, PRPF31, WIPI1, KLF4, ATG12, ZFP36, CXCL14, PSMA7, SUB1, TAF10, MDH1, VAPA, CSRNP1, SAFB, MTHFD2, FIS1, MAMDC2, F2R, TINF2, FNBP4, ATP5MC3, ZNF414, COPG1, VLDLR, NFKBIA, RPSA, CD63, PSME1, ATP5F1E, RNF213, FGL2, SPACA9, SCARA5, NPNT, GJA5, ATOX1, IFI35, PTX3, CD47, LURAP1L, RAB28, MT1E, WTAP, HTRA3, NDUFS8, VAT1, ATF4, DDX3Y, NDUFS7, PLK3, CPNE8, EGR1, CYP1B1, CCN2, MYO1B, MANF, CFLAR, RARRES2, MFGE8, GAA, ZC3H7A, PSMB3, COLEC12, MMP19, BACH1, BSDC1, ADAMTS1, MBD3, CD74, IL18BP, NDUFB2, CEP85, ELMO1, CCT6A, CDK19, AP2S1, IER5L, RPN1, CCT7, FIBP, SPARC, COL1A1, MRFAP1, CCDC12, ARID5B, COL4A2

Column: ppat.1012456.s012.xlsx-Artery-Unnamed_0
Genes (328): PDE4B, ZFP36, BBS9, IFI27, ABCA1, USP33, RAMP3, SF3A2, NHSL2, IGF2, MYRIP, MT-ND3, SAMD12, SPARCL1, ATP6V0E1, S100A4, ZBTB16, ADGRB3, TBC1D1, RPL35, PLCB4, FGFR3, SKAP2, FOSB, TSC22D1, ENPP2, CWC27, LIFR, VWF, MARCKS, ADAMTS6, FGL2, RARRES2, MT-ATP6, MT-ND2, CCNYL1, HINT1, BICD1, CXCL12, NDUFA9, JAM2, MT-ATP8, GOLIM4, TRIM22, TPI1, SERPINB9, SRRM2, UQCC5, AREG, HSPA8, HBB, GAPDH, NCKAP5, SLC8A1, CXCR4, PNMT, NUDT4, SRP14, PLEC, MT-CO1, LMNA, CD34, PCSK5, CHST11, FAM107A, ZC3H10, SRSF5, FN1, ATL2, APOE, LAP3, ZBTB20, JUP, MYCT1, IDO1, AKR1B10, MT-CO2, ABCG2, PPP1R9A, PPP1R12A, WBP2, ZDHHC3, SOX4, NOVA1, MT-CO3, RTN4, JMJD1C, HSPH1, FCHSD2, SSH2, IGFBP2, CEMIP2, RNF115, GPBAR1, SOX18, DYNLRB1, ABHD17A, SVIL, RPS18, HTR4, CREB5, MT1E, ETS2, PARK7, GABRB3, APOL2, PTGER3, FUT8, RSU1, CEP85L, IGFBP5, STMN1, CDKN1C, PLVAP, SELENOH, NFE2L2, PRMT2, MT1X, RAB6B, MYO1D, PRX, RBPMS, KLF2, PTPRJ, SLC2A3, SEPTIN11, FLNB, ABL1, CASP10, VCAM1, PAPSS2, TRH, IVNS1ABP, TFPI, PDIA5, WFDC1, RGS5, MCF2L, MCAM, CLEC3B, VAV3, MFNG, RPS4Y1, STARD3, RPSA, RPS4Y2, NBEA, NEDD4L, APOC1, ANKRD37, LAMA4, MAOA, SERPINE2, F8, SLC30A7, FLNA, TNFRSF10A, BCAS2, FAM171A1, IGFBP3, UBTF, DKK2, NDST1, BIRC3, TMCC1, ABCC8, RPL22L1, MYO10, FRMD4B, NPR3, PCCA, CXCL3, ACE, MBD5, FAM181B, CD36, DLC1, RPN1, DISP1, PALLD, ARHGAP18, AMZ2, VIPR1, CUL4A, NXPE3, SORBS2, C2CD4B, IGFBP4, RSRC2, TPM1, DLGAP4, TSPAN11, RRP7A, WIPI1, SLPI, MT-ND4, CYCS, RALA, FKBP5, SAMTOR, ANXA2, TIA1, TUBB2B, CD9, PDIA6, PLEKHO1, JAG2, RABGEF1, PDE1C, BAIAP2, NFKBIA, ITSN2, SNRK, ABRACL, LTC4S, IFIT1, NUP160, FBLN2, SOCS3, RAPGEF1, CEBPD, EPHA4, HSBP1L1, YY1, PDE4D, SLC12A7, AGK, TM4SF1, C7, NUAK1, BMPER, PFDN2, RGS7BP, UBA3, AIF1L, IFI35, MINDY4, AFF3, LTBP1, PLIN2, DDIT4, TXNIP, COL14A1, PDE3A, DYSF, IDH2, CPD, ANXA1, LAMTOR5, SLC9A1, FAXDC2, CRBN, CCNL1, MTARC2, ADORA2B, FRZB, PCDH17, DST, CD40, APOL4, PDIA3, EGR1, TIMP3, DYNLT1, VEGFC, VPS37B, FNBP1, MAN1A1, PSMA3, SEMA6A, ID1, RAB31, SERPINB6, PTPRN2, ATP13A3, KCNIP4, CLIC4, MDK, PTPN11, RAB5A, TAGLN, ADAMTS1, GPR146, S100A6, IGFBP7, DNAJB4, NPW, ARID2, IL20RB, MT-ND4L, TCEAL8, SFRP4, MT2A, POLA1, CEP85, ST8SIA6, GIMAP4, ZNF518B, PMAIP1, MINK1, SERPINH1, DDX39A, EMP2, DOCK9, MT-ND5, PDE10A, COBL, PDLIM5, UTP11, ANGEL1, ADIRF, B4GALT5, JUNB, ICAM1, VDAC2, ACOX1, EHD4, RALGAPA1, IFI6, PLSCR1, SLCO1B3, BAALC, CLDN5, HEY1, PAK4, LEPR, GIPC1, HNRNPM

Column: ppat.1012456.s012.xlsx-AT1-Unnamed_0
Genes (446): RPL35A, RPL15, RAB31, ATP5F1B, KANK2, MFAP4, UBE2N, MT-CO1, STARD7, SBSPON, ADAR, ACAA2, RPS3A, TSC22D3, SAT1, MT-ND4, RPS14, MACROH2A1, RASD1, RPL4, TUBA4A, F11R, RPL13, CTDSPL, CDKN2B, PPM1J, TMSB10, PRR13, RPS19BP1, UBA52, PSMB2, RAMP2, UBL7, ETFB, RACK1, PSMB7, GALK1, SMIM22, PTN, ELOA, FAM167A, UQCRH, IFI30, TAGLN, AKR7A3, ZFAND6, LRSAM1, RPS26, CAB39, CAPN2, G3BP1, DNAJC25, PSMA7, RPL18, CEMIP2, MT-ATP6, OSTF1, HNRNPH2, CLU, CCT5, AIP, CADM4, HNRNPD, TPM4, RPL10, NUB1, PPDPF, SMARCA1, GOLM1, EEF2, CCDC6, CRB3, ST13, CST6, NIBAN2, PTOV1, RPL19, UBE2B, SAMTOR, RPL39, FHL1, BRI3, RPL3, KLF6, SYNE2, CYP4B1, ABRACL, FERMT2, SH3BGRL, DEFB1, BTG1, HPCAL1, RAMP3, YWHAZ, NIPSNAP2, TNFRSF12A, AURKAIP1, MTURN, SEC61B, ID3, IGFBP5, NME2, RPL23A, POLD4, H2AC6, TSPAN15, ALPI, ADIRF, CYBRD1, VIM, TRIM72, RWDD1, PIP5K1B, RGCC, MT-ND4L, RPL27, NDUFA6, VDAC2, PTTG1IP, SLX1A, ASPH, ZC3H10, CYCS, LIMCH1, RPL23, YBX1, PGK1, ATP5IF1, NUDT3, RPL35, H2AZ1, H1-4, XRCC5, CEBPB, PFKL, FTH1, NAA10, PDCD4, GPBAR1, RAB5B, NUCLEOLIN, FXR1, CD59, SYNGR2, DDT, TMEM43, TNS1, TUBB, KRT19, TIMP3, PVALB, EIF4A1, CES1, RPS9, NPM1, CREBL2, SNRPD3, SERPINB6, TES, SRP14, RAB13, ST6GALNAC5, CRIP1, CREG1, TAF10, RPL28, ASPSCR1, OAZ1, CAPG, CLIP1, EIF3H, RPS4Y2, KLF2, RAC3, ERG28, OAT, NUCKS1, CNFN, EZR, RPL9, CBX3, CCT6A, EWSR1, EMP2, CTSD, CA4, RPS2, CCDC107, PUF60, SNRPG, KRT7, MT-CYB, PDZK1IP1, APH1A, NSG1, BRD7, CTSH, PPP1R15A, SNU13, MT-CO2, EEF1B2, WFDC2, MRFAP1, KIF1C, TPM1, HNRNPR, ATP6V1G1, CBR1, EIF3M, ARPC3, BCL7B, GTF2H5, SCEL, GPSM3, MZT2B, LMAN2, WDR1, PRKCE, FOSL2, BZW1, ATP1B3, CHCHD2, MXI1, ATP5MC3, COX7B, MRPL14, MT-CO3, RSRP1, BST2, PSMB8, RPL38, PSAP, RPS20, S100A6, METAP2, SEC62, ANXA2, HSBP1L1, ATXN7L3B, ACTR2, NDUFC2, PDHB, HNRNPL, RPS17, MRPS6, PDLIM2, SON, PDLIM1, ADORA2B, ARHGDIA, POLD2, CFL1, RRAS, UBE2L3, ATP5F1D, S100A10, HCFC1R1, HBP1, RBPMS, ELOVL5, CANX, CLDN18, ACAD10, SLC25A6, SPOCK2, TPGS2, RPS12, RPL13A, DNAJB1, RPS5, JPT1, ALDH1A1, UBE2H, EIF4B, RNF7, RPL5, PFDN1, RILPL1, NDUFV3, SHTN1, RPS4Y1, FAM177A1, HNRNPA2B1, PMVK, ANKRD29, DBI, NHERF2, CAP1, HNRNPA1, CD9, IFI6, COX5A, LSP1, JMJD6, GAPDH, RPS21, EIF3L, TUBA1A, HSPA8, COMMD6, MAP2, ANXA1, NFKBIA, CHCHD6, ZFP36, HNRNPF, LAP3, HOPX, RAP1B, COMT, ANP32B, MT-ATP8, PIBF1, CD74, PSMA5, GRB2, ATP5F1E, CCT3, ARHGDIB, COXFA4L3, RBM8A, FN1, SYBU, SFPQ, RPL22L1, TMEM191C, KHDRBS1, DDX24, YWHAB, RPS7, PPIA, TAGLN2, NAA50, RPS23, STAT1, KGD4, RPS16, SUSD2, HPGD, CALR, ARL6IP5, ACTB, TSTD1, CLIC5, ATOX1, GRK3, PSIP1, CD244, CYBA, PSMD13, RPL32, COTL1, EIF3E, NDRG1, RNF167, TPI1, WNK1, MT-ND6, MS4A15, CST3, PSMB1, CCSER2, RPS13, GMFG, HNRNPC, CDK2AP1, RALBP1, MICB, AFDN, MT-ND2, AGER, LDHA, EIF3F, ATIC, UQCRC2, RPS8, PSMB9, JAK1, NEDD9, EPAS1, SELENBP1, NDUFB4, SF3B1, ASAH1, ENO1, PFN1, AHNAK, RTL8B, ACTR3, PABPC1, FARP1, PSME2, CYB5R3, ZNF581, CALM3, VMA22, LSM7, CORO1A, PSME1, SPARC, JUN, CAV2, SLC25A43, AQP5, WWC2, SYNJ2BP, PDIA6, PTH1R, HSD17B4, TMEM123, RPSA, RPLP2, CALD1, PNP, RPL27A, GPRC5A, B2M, ERRFI1, GABARAPL1, RTKN2, ZFAND5, SRGN, FAU, MTCH1, ATP5F1A, ARHGAP21, EPB41L5, UPK3B, IFI27, RPS24, NXN, IL1RN, WLS, HSPD1, CD81, AOPEP, CORO1B, CEACAM5, GCN1, RTRAF, RAN, PEBP4, SPRYD7, RPL7A, PHPT1, ACTG1
